Gene lists read by software from the paper's tables and supplementary files (Rummagene). Names were converted to human gene symbols, whatever the organism studied; row order is not kept.

Genes (5): BSG PIM1 RRAD SETD2 TP53
Column: WJG-22-9933.nxml--Genes
Caption: the regulation of glycolytic enzyme expression and the activation of glycolysis-related oncogenic pathways (Table **2**)  Noncoding RNAs regulate glucose metabolism by directly targeting enzymes and indirectly targeting glycolysis-related pathwaysGLUT1GLUT3GLUT4HK2PKM2PFKLDHAMCT1AMPKPI3K/Akt/mTOR

Genes (6): HK2 LDHA PKM SLC2A1 SLC2A3 SLC2A4
Column: WJG-22-9933.nxml--Targets

Paper: PMC5143760
